Source: Rummagene, which extracts columns of genes from supplementary tables. Genes are given as human symbols even where the study used another organism, and not in the table's order.

Genes (64): ADAM10, AIF1, APOA1, APOE, APP, ATG12, ATG5, BACE1, BAG3, C4B, CALB1, CD163, CD40, CD68, CD9, CLEC7A, CSF1R, CTSD, EMP1, ENTPD1, FUS, GAPDH, GBA1, GFAP, GPNMB, H3C1, HLA-DRA, HSPA8, IDE, ITGAM, ITGAX, LAMP2, LRRK2, MAP1LC3B, MAP2, MAPT, MBP, MERTK, MKI67, MME, NEFL, NRGN, OLIG2, P2RX7, P2RY12, PARK7, PECAM1, PINK1, PSEN1, PTPRC, RBFOX3, RPS6, S100B, SNCA, SQSTM1, SYP, TARDBP, TFEB, TH, TMEM119, UBB, UCHL1, VIM, VPS35
Column: ALZ-21-e70339-s003.docx-0-Gene

Paper: PMC12136086
